Gene lists read by software from the paper's tables and supplementary files (Rummagene). Names were converted to human gene symbols, whatever the organism studied; row order is not kept.

Genes (17): XKR4, ABCB1, GRID2, OPRM1, VAC14, EPHA5, WLS, CYP2C8, CYP3A4, TRPV1, FGD4, SOX10, TECTA, BCL2, FZD3, GSTP1, TUBB2A
Column: v1.xml-Table_3-Gene

Paper: PMC12158645
